Gene lists read by software from the paper's tables and supplementary files (Rummagene). Names were converted to human gene symbols, whatever the organism studied; row order is not kept.

Genes (10): NOD1 TLR2 TLR9 TLR10 NOD2 TLR5 TLR7 TLR4 TLR3 TLR8
Column: fendo-12-748254.nxml--Receptor
Caption: are microbial detectors: toll-like receptors (TLRs) and nucleotide oligomerization domain (NOD)-like receptors (NLRs) ( **Table 2**)  Pattern recognition receptors: TLRs and NLRsTLR2TLR3TLR4TLR5TLR7TLR8TLR9TLR10NOD1NOD2

Paper: PMC8607755
